Gene lists read by software from the paper's tables and supplementary files (Rummagene). Names were converted to human gene symbols, whatever the organism studied; row order is not kept.

Genes (176): ABCB1, ABCC2, ABL1, ACVR1, ACYP2, AIP, AKT1, ALK, APC, ARAF, ARID1A, ARID1B, ARID2, ATM, ATRX, BCL2L11, BCOR, BCR, BRAF, BRPF1, C8orf34, CBR3, CCND1, CDA, CDH1, CDK4, CDK6, CDKN1B, CDKN2A, CDKN2B, CEP72, CHD7, CHEK2, CIC, CREBBP, CSNK2B, CTDNEP1, CTNNB1, CYP19A1, CYP1B1, CYP2D6, CYP3A4, DAXX, DDX31, DDX3X, DICER1, DMD, DPYD, DYNC2H1, EGFR, EP300, EPHA7, ERBB2, ERBB3, ERBB4, ERCC1, ERCC2, ESR1, FAT1, FGFR1, FGFR2, FGFR3, FLT3, FUBP1, GABRG1, GFI1, GFI1B, GLI2, GNA11, GNAS, GPR101, GPS2, GRB10, GRIN2A, GSTP1, H3-3A, H3C2, H3C3, HRAS, IARS1, IDH1, IDH2, JAK1, JAK2, KANSL1, KAT6B, KDM4C, KDM5C, KDM6A, KDR, KIF5A, KIT, KLF4, KMT2B, KMT2C, KRAS, LDB1, MAP2K1, MDM2, MEN1, MET, MGMT, MTHFR, MTOR, MTRR, MYB, MYBL1, MYC, MYCN, NCOR2, NF1, NF2, NOTCH1, NQO1, NR3C1, NRAS, NTRK1, NTRK2, NTRK3, NUDT15, OTX2, PAX8, PBRM1, PDE11A, PDE8B, PDGFRA, PDGFRB, PIK3CA, PNPLA3, POLR2A, PPM1D, PRDM6, PRKACA, PRKAR1A, PTCH1, PTCH2, PTEN, RAD21, RAD21L1, RB1, RELA, RET, ROS1, SEMA3C, SLC19A1, SLC28A3, SLCO1B1, SMAD4, SMARCA4, SMARCB1, SMARCC2, SMARCD2, SMARCE1, SMO, SNCAIP, SOD2, SP100, STK11, SUFU, SYCP1, SYCP2, TERT, TP53, TPMT, TRAF7, TRIP12, TSC1, TSC2, TYMS, UGT1A1, UMPS, USP8, XPC, XRCC1, YAP1, ZMYM3
Column: Table_2.xlsx-Sheet1-Gene_mutant
Caption: by next-generation sequencing (NGS) covering 184 genes, including common pathological relevant genes of meningiomas (**Supplementary Table S2**)  Click here for additional data file

Paper: PMC8586415
